Paper: PMC8371785
Source: Rummagene, which extracts columns of genes from supplementary tables. Genes are given as human symbols even where the study used another organism, and not in the table's order.

Column: 12864_2021_7689_MOESM6_ESM.xlsx-Temporal_and_spatial_expression-Group; 12864_2021_7689_MOESM2_ESM.xlsx-Sheet1-Subgroup
Caption: were greater than 1 (FPKM) in at least one RNA-seq sample (Fig. 5a, Table **S6**)  Additional file 6: Table S6. The expression value of SsR2R3-MYB genes in both temporal and spatial models. FPKM values of MYB genes in tissue and developmental stages, leaf developmental gradient, and circadian rhythm
Genes (8): BAG6, C6orf47, CLIC1, GPANK1, MSH5, PPT2, PRB3, WHR1
